Paper: PMC8433134 (part 1 of 7)
Gene lists read by software from the paper's tables and supplementary files (Rummagene). Names were converted to human gene symbols, whatever the organism studied; row order is not kept.

Column: 41598_2021_97319_MOESM8_ESM.xlsx-darkgreen_module-Unnamed_19
Caption: pathway, TNF signaling pathway, NF-kappa B signaling and Toll-like receptor signaling pathway (Supplementary File **S8**)  Supplementary File S8
Genes (17): SYT1, GMDS, LHPP, GSTP1, ADSS1, L3HYPDH, EXOSC7, PKN3, GGT7, CA4, CCS, PEX11G, TEK, UROS, CD34, SUPT3H, CDH5

Column: 41598_2021_97319_MOESM8_ESM.xlsx-darkgrey_module-Unnamed_19
Caption: pathway, TNF signaling pathway, NF-kappa B signaling and Toll-like receptor signaling pathway (Supplementary File **S8**)  Supplementary File S8
Genes (16): CDC25C, CTNND1, ROCK2, KIF5B, KIF3A, DHX36, SRPK1, PARP4, PGM2, EIF4G3, ATP2A2, AASDHPPT, VCL, RIOK1, BRIP1, ABL2

Column: 41598_2021_97319_MOESM8_ESM.xlsx-darkmagenta_module-Unnamed_8
Caption: pathway, TNF signaling pathway, NF-kappa B signaling and Toll-like receptor signaling pathway (Supplementary File **S8**)  Supplementary File S8
Genes (28): DYRK1B, PTPN21, MEX3D, BLOC1S3, RABIF, ZNF358, VWA1, MAPK7, MKNK2, HRAS, NDUFS6, STIM2, DNAJA4, TCF4, FUT6, FAM110C, VPS51, RTN4R, ERBB2, CCDC71L, FOXK1, TNXB, MRPL36, HS3ST3A1, APCDD1, PHLDA3, UBE2E2, ADO

Column: 41598_2021_97319_MOESM8_ESM.xlsx-darkolivegreen_module-Unnamed_8
Caption: pathway, TNF signaling pathway, NF-kappa B signaling and Toll-like receptor signaling pathway (Supplementary File **S8**)  Supplementary File S8
Genes (29): PLEKHG2, ABTB2, RUFY1, CAMSAP1, NDST3, CAPN7, MPHOSPH10, DEPDC5, POLR3H, CLCN6, DLD, SLC10A5, TTPA, KCNK5, INPP5B, FITM1, SENP1, TRAF4, MTMR4, DDX10, KAT6B, PPARGC1B, GOLGA4, NOP2, PKP1, PIGV, RRP1B, USP47, TNRC6A

Column: 41598_2021_97319_MOESM8_ESM.xlsx-darkolivegreen_module-Unnamed_19
Caption: pathway, TNF signaling pathway, NF-kappa B signaling and Toll-like receptor signaling pathway (Supplementary File **S8**)  Supplementary File S8
Genes (11): PIGV, PPARGC1B, TRAF4, DLD, MTMR4, MPHOSPH10, RUFY1, KCNK5, NDST3, POLR3H, DEPDC5

Column: 41598_2021_97319_MOESM8_ESM.xlsx-orange_module-Unnamed_8
Caption: pathway, TNF signaling pathway, NF-kappa B signaling and Toll-like receptor signaling pathway (Supplementary File **S8**)  Supplementary File S8
Genes (39): MRM1, LRFN3, SYN3, ENDOG, PTH1R, SH3BP5, IL17RC, TBC1D25, IL11RA, IMPDH1, FUOM, DPM3, BCL2L12, DNLZ, CHCHD2, TP53I13, CERK, TOR2A, LARGE1, CASP9, ACO2, TFEB, HMOX2, AP5B1, SF3A1, MAP3K11, GADD45GIP1, TRAM1, PM20D1, MRPL41, CXXC5, FNDC4, DBNDD1, FDX1, EXOSC6, COX8A, ACOT8, SLC2A1, FABP3

Column: 41598_2021_97319_MOESM8_ESM.xlsx-orange_module-Unnamed_19
Caption: pathway, TNF signaling pathway, NF-kappa B signaling and Toll-like receptor signaling pathway (Supplementary File **S8**)  Supplementary File S8
Genes (20): IMPDH1, ACOT8, IL17RC, IL11RA, EXOSC6, HMOX2, ACO2, CASP9, FABP3, LARGE1, SF3A1, TRAM1, SLC2A1, MAP3K11, DPM3, CERK, TFEB, COX8A, PTH1R, EPHX1

Column: 41598_2021_97319_MOESM8_ESM.xlsx-paleturquoise_module-Unnamed_19
Caption: pathway, TNF signaling pathway, NF-kappa B signaling and Toll-like receptor signaling pathway (Supplementary File **S8**)  Supplementary File S8
Genes (18): CLOCK, B3GLCT, PRKN, ZNF234, SGPP2, MGST2, ERBB3, LNPEP, MAP3K2, ENOSF1, EYA1, MCU, KIT, RAB27B, FZD6, DLGAP1, HNF4G, MARVELD3

Column: 41598_2021_97319_MOESM8_ESM.xlsx-saddlebrown_module-Unnamed_19
Caption: pathway, TNF signaling pathway, NF-kappa B signaling and Toll-like receptor signaling pathway (Supplementary File **S8**)  Supplementary File S8
Genes (20): SPHK2, SLC12A2, SLC4A4, ABCG4, SH3GLB2, INSR, IL20RA, PBRM1, ZFHX3, NHLRC1, BOK, L1CAM, CDKN1C, FAHD1, C4BPA, EPB41L4B, NEK7, RASA2, ITGA3, PAX8

Column: 41598_2021_97319_MOESM8_ESM.xlsx-sienna3_module-Unnamed_8
Caption: pathway, TNF signaling pathway, NF-kappa B signaling and Toll-like receptor signaling pathway (Supplementary File **S8**)  Supplementary File S8
Genes (21): TMEM14A, TIPE1, TC2N, MCAM, MYCBP, FYN, SOCS5, PGLYRP1, SPX, FLRT2, FAR1, CLDN11, SHROOM4, SERPINA11, ADCY4, EXOC3L1, SEMA6A, TMEM67, SFRP5, LBR, PROCR

Column: 41598_2021_97319_MOESM8_ESM.xlsx-sienna3_module-Unnamed_19; 41598_2021_97319_MOESM9_ESM.xlsx-sienna3-Unnamed_19
Caption: pathway, TNF signaling pathway, NF-kappa B signaling and Toll-like receptor signaling pathway (Supplementary File **S8**)  Supplementary File S8
Genes (7): PROCR, ADCY4, FYN, FAR1, SOCS5, SFRP5, CLDN11

Column: 41598_2021_97319_MOESM8_ESM.xlsx-violet_module-Unnamed_8
Caption: pathway, TNF signaling pathway, NF-kappa B signaling and Toll-like receptor signaling pathway (Supplementary File **S8**)  Supplementary File S8
Genes (36): ARHGEF37, GRHL2, UGT1A6, HSPA2, MYCN, S100A10, TLE2, ACADL, CPT1B, IFITM5, AP1M2, ELOVL7, TULP3, ST8SIA5, BICDL1, SOX12, SSH3, IFT88, MAPK8IP2, EFS, ARHGEF16, SLC2A11, USP21, ESRP2, GDF7, KLHL25, CAVIN4, MLLT3, THADA, DDR1, STX3, EPHA1, NOXA1, MYO5B, PEMT, NEO1

Column: 41598_2021_97319_MOESM8_ESM.xlsx-violet_module-Unnamed_19
Caption: pathway, TNF signaling pathway, NF-kappa B signaling and Toll-like receptor signaling pathway (Supplementary File **S8**)  Supplementary File S8
Genes (13): HEXD, AP1M2, APC2, STX3, CPT1B, UGT1A6, HSPA2, GDF7, PEMT, USP21, ST8SIA5, NEO1, ELOVL7

Column: 41598_2021_97319_MOESM8_ESM.xlsx-white_module-Unnamed_19; 41598_2021_97319_MOESM9_ESM.xlsx-white-Unnamed_19
Caption: pathway, TNF signaling pathway, NF-kappa B signaling and Toll-like receptor signaling pathway (Supplementary File **S8**)  Supplementary File S8
Genes (9): SLC19A3, FGF1, SLC7A5, INPP4B, COLGALT2, CAMK4, DSG2, ADRA2B, AXIN2

Column: 41598_2021_97319_MOESM10_ESM.xlsx-darkorange_module-Unnamed_19
Caption: absorption, steroid biosynthesis, non-alcoholic fatty liver disease and ribosome biogenesis in eukaryotes (Supplementary File **S10**)  Supplementary File S10
Genes (19): THBD, CXCL12, PDE3B, AASS, LMO7, FOXO3, IMMP1L, MED30, ADI1, CBLC, PTPRN2, HTR4, FZD8, GPAT2, SLC25A6, FOXA3, CFI, IGSF5, ACSS2

Column: 41598_2021_97319_MOESM10_ESM.xlsx-lightcyan_module-Unnamed_19
Caption: absorption, steroid biosynthesis, non-alcoholic fatty liver disease and ribosome biogenesis in eukaryotes (Supplementary File **S10**)  Supplementary File S10
Genes (29): DHX58, F10, HSPA1L, PLCD3, HSD17B8, GCDH, KLC4, B3GNT2, ACOX2, BAMBI, NME3, PLAAT3, FAAP100, TCF7L1, OXSM, MPST, ARHGAP10, CPEB3, FBXO2, CLDN5, MLYCD, PRKD2, DCXR, SIRT1, ZBTB16, GCNT1, MCEE, ACOT4, TXNIP

Column: 41598_2021_97319_MOESM10_ESM.xlsx-skyblue_module-Unnamed_19
Caption: absorption, steroid biosynthesis, non-alcoholic fatty liver disease and ribosome biogenesis in eukaryotes (Supplementary File **S10**)  Supplementary File S10
Genes (17): PIGN, ACAP3, VAMP4, PCYT1B, PEX2, SMARCD1, SETDB1, PLCG1, MECR, XPC, PRICKLE1, KIF7, NDC1, CLCN2, AP1G2, FECH, ABCC5

Column: 41598_2021_97319_MOESM10_ESM.xlsx-steelblue_module-Unnamed_18
Caption: absorption, steroid biosynthesis, non-alcoholic fatty liver disease and ribosome biogenesis in eukaryotes (Supplementary File **S10**)  Supplementary File S10
Genes (18): AP1M1, ISYNA1, ERN1, SLC38A1, VAV2, ALDH3B1, TXNRD1, JUP, DLG4, SLC9A1, NUMBL, SLC33A1, HMBS, GALT, LLGL1, SMARCB1, BCR, AGAP2

Column: 41598_2021_97319_MOESM16_ESM.xlsx-brown_Rb_module-Supplementary_File_S16_Complete_results_of_the_constructed_integrated_regulatory_network; 41598_2021_97319_MOESM16_ESM.xlsx-brown_Rb_module-Unnamed_11; 41598_2021_97319_MOESM6_ESM.xlsx-non-preserved_Rb-modules-Unnamed_5
Caption: The summary of the integrated regulatory networks is presented in Table 3 (Supplementary File **S16**)  Supplementary File S16
Genes (624): NXNL2, TRIM2, JAZF1, EPHA7, SYTL1, CASKIN2, CFAP61, SPAG1, ROR2, FDFT1, PI15, ARL2, EFCAB10, SDR16C5, MSMO1, RUVBL2, ZNF423, TMEM39B, IFT140, LRRC38, NECAB3, MPPED2, PRXL2B, CMTM8, GRTP1, KCNMA1, CCDC180, YDJC, NME9, CCDC61, RAB36, CAMSAP3, RPA3, PRR7, DNAH3, CFAP52, NTF4, PROB1, SPATA18, SNTN, CFAP161, CCDC157, LRRC27, STMND1, IFT46, GNG3, CAPS, CFAP45, CFAP43, CALR3, SPEF1, CELF6, DNAAF11, ITPR2, MESP2, IGSF11, JAKMIP2, ARMH1, CASTOR1, ATP1B2, IHH, HOATZ, SPSB3, SLC16A11, DCDC2B, CCDC40, CYP39A1, BMAL1, TLN2, PRR15L, TCF21, DRC2, AK7, TBC1D30, GGT1, CALM3, KCNJ8, HSD11B2, PCCB, TOX, LRRC23, ISOC1, ARHGDIG, CDHR3, OGN, TRPC6, DIPK1C, CREB3L4, TMC4, ITGBL1, PRSS16, LAGE3, MYORG, RTP3, ATP5MC1, ESPNL, LTBP4, DNAJB13, TNRC6C, MAGOHB, CDC42EP4, ZFAND4, WDR17, PLAC9, GSTA4, PPP1R1B, VWA3A, NUDT16, RCOR2, TRPM3, NPM3, FGFR3, PACRGL, RAC3, DNAAF19, IQUB, HMGN1, SRPK3, MFSD6L, DLX5, PLPPR5, GUCY1B1, ADGRD1, DNAI4, TMEM151B, DZANK1, IGFBP6, SCN2A, RNFT2, SMIM5, HDAC4, SYT5, SPATS1, ZNF383, NRM, EFHB, CFAP65, UBTF, COX11, MTHFD2L, NPTXR, RTL6, TMEM35A, LLGL2, DRC9, BEX5, PTGR2, TFPI2, GLI1, RCAN2, ENKUR, RAPGEF3, DRC4, ELMO3, DRC1, TPPP3, DLX6, DAW1, CFAP73, ZSCAN31, DIPK2A, ROPN1, ARMC6, FAM216B, LHB, BSPRY, SLC2A4RG, SULT2B1, QPCT, SLC20A2, CFAP206, INKA1, GGACT, ZMYND10, SLC19A2, DNAH11, LYRM1, GTPBP1, DRC7, FARP2, NXN, ISOC2, CIBAR2, DCAKD, EID1, APOBEC4, FKBP4, HSD17B10, DNAI3, SLC1A1, NKPD1, TMEM163, TTLL10, DNMBP, CPN1, DMGDH, ADAMTS12, NFATC4, FAM81B, KIAA1217, DPH5, SLC6A20, BARD1, CENPM, DYNLRB2, GASK1B, MSH6, ODAD4, TP73, DNAH6, DPF1, CCDC188, RNF180, POLR1C, CCDC146, DRC11, MARVELD1, PHKA1, CNTNAP4, DACT2, MAPK15, EXOSC8, ETNK2, CFAP70, RXRG, MORN2, CACNA1D, LRRC74B, SAMD15, POFUT3, NEK11, RAD51D, TMEM177, CETN2, HIF3A, DRC12, FGF10, SLC41A3, SPACA6, IQCC, ESR2, EPHX2, THEM6, RUNX1T1, RGS22, OSCP1, PFKFB2, STARD10, SPEM1, FAM169A, TMOD2, SLC67A2, TGM2, ROPN1L, CFAP126, ERP29, HOXB7, SOWAHA, DIPK1B, UBXN10, ATP2A3, PENK, MNS1, CFAP157, KCNIP4, CLXN, DNAI1, RALGPS1, FOXRED2, TRMT112, RSPH10B, BARX2, PDXP, BCL9L, DHCR7, XPO1, NXPE3, ADIRF, FAM117A, GINS3, AKAP14, IVD, BRME1, STK33, ILKAP, KCNH3, CKB, CFAP210, FAM234A, NAA38, PRDM16, DYDC2, TPST1, FNTB, PCBD1, SCG5, RNASEH2A, ADCY5, CBS, PRSS35, PHGDH, PEF1, TMEM102, CDIN1, ECH1, KRT24, EPHA3, ANKRD66, MTRR, CENATAC, RP1, FANK1, TSGA10, ANP32A, IFT70A, TGFBR3, UBIAD1, GCSH, TNK1, TACC1, DRC3, CACNA1G, LSS, ARHGEF15, ZFP2, ARMC9, FOXJ1, SLC6A1, ADD3, ZHX1, PRDM6, IAH1, HECW1, CCNB1, B9D2, TEKT1, NTN3, SLC7A4, HMGN5, ARMC3, FBXO15, SLC22A3, CCDC39, IDI1, STYK1, ZNF385B, DNAH9, REPS2, MBOAT2, LRRC51, NUDT5, INSRR, POP5, UBXN11, LRATD1, TEKT2, CHRNB1, TUBG2, TPSB2, ACOT2, CENPS, CFAP263, SRPX, ZDHHC13, DNAH7, CCDC13, FZD5, SLC35A3, HOXB4, HOXA7, HBQ1, CRY1, CBX8, AIG1, GPT2, ZNF555, RAB11FIP4, OSR2, SAXO2, JAK3, GLI3, COPZ2, DOLPP1, LPAR4, NME5, SYBU, EDN3, TMEM231, TTLL9, CDO1, VWA7, HMG20A, ANP32E, KCP, SPATA6L, SNU13, NR0B1, COL9A3, STAT5B, CFAP57, CFAP100, DNAAF6, SFTA2, NIPAL2, SLC60A1, RSPH9, RNF183, FBXO36, SCN2B, NALF1, STARD7, RASSF7, PPP1R13L, AGFG2, MVD, ZNF41, USP11, THBS3, SPACA9, ADCY8, NSG1, PACRG, BLOC1S6, SLC35F3, ELAPOR1, PBX3, LRRC10B, ADGRB2, PIH1D2, FHAD1, LRAT, ITPRID2, PAX2, GALNT16, RANGRF, SPAG6, CELSR2, CNTNAP1, PMCH, PANK1, HDAC10, STRBP, DYNC1I1, SLC27A3, TUBB4B, MPZ, CHODL, MDH1B, RTN4RL1, TNMD, GAS2L2, LARGE2, SPA17, ENOX1, GSTT4, GRIK1, PGM5, CHN1, DRC8, CFAP69, SLC5A9, SERTAD2, NRIP2, CFAP184, GCAT, ADAMTS19, PPM1K, DNPH1, SOX17, KIF6, PRRG1, DVL2, SH2D7, ODAD2, LRRC1, CFAP74, TNFAIP8, C1QBP, IGF2, PRR3, SPDYC, PSAT1, ROBO1, TKFC, AGRN, RSPH1, ZFP82, TRAPPC2, LRRC46, KANK2, SGF29, DNAH5, RNF43, EFHC1, ZDHHC1, DNAI7, BEX3, NIPSNAP3A, LNX2, SCRN1, DPYSL3, CHRDL1, CAPSL, TM7SF2, PTCH1, FBXO17, ANKRD10, ZCCHC3, CADM3, SAXO4, PKP2, CIMAP1B, TMTC2, TSNAXIP1, RARG, CERS4, ZC2HC1C, ABCD3, CCDC181, ANKRD65, KDF1, CATIP, DCUN1D2, PALS1, RIBC2, ENO4, HOXC6, LRRC42, STOX1, ADAT2, ARL4D, CHDH, SLC25A12, CFAP77, LRR1, PLK1, CENPV, JAG2, SPC24, ATP13A5, KCNMB2, IFT43, SORBS2, RNASEH2C, ACSM3, SREBF2, TBXA2R, OVOL1, KIAA2012, LRRC36, AGT, CCDC160, SERPINB6, COLQ, MB, ABLIM2, LRRC4C, ALS2, FZD2, CLDN1, FOXA2, CUEDC1, SPDEF, MCC, ID1, CHAC2, SEC14L4, GNAO1, ABHD1, PTCH2, FPGT, TMEM212, ANAPC13, OSR1, CORO2B, DNAI2, MCOLN2, CCNF, LZTFL1, RIBC1, AIFM3, CFAP119, ANKRD54, SEMA3C, ZNF782, NDN, ATP2A1, HOXB8, ECT2L, TMED6, CBX6, B3GNT3, TECR, MSX1, GPRC5B, PTMS, SEMA5B, SPAG17, GSTM3, BCHE, SVOP, CCDC89, TUBG1, ESRP1, ERN2, MORN5, TTC21A, DCDC1, CSPG5, AFAP1L1, GSTT2, DNAAF1, CCDC78, KRT10, WWP2, CFAP144, GSTM1, ERICH2, EXTL1, ZMYND12, TADA1, CFAP251, MTMR11, TDRKH

Column: 41598_2021_97319_MOESM16_ESM.xlsx-brown_Rb_module-Unnamed_3
Caption: The summary of the integrated regulatory networks is presented in Table 3 (Supplementary File **S16**)  Supplementary File S16
Genes (319): WWP2, PBX3, ABCD3, LSS, CORO2B, MPPED2, DNAH5, B9D2, CKB, IGSF11, TUBG1, UBXN10, DNAH9, KANK2, POLR1C, CNTNAP1, XPO1, CATIP, DPF1, MPZ, FBXO36, IGFBP6, PTMS, CAPSL, PI15, ANKRD65, ATP2A1, ECT2L, AIFM3, SEMA5B, DYDC2, FANK1, HOXC6, GNG3, PANK1, RSPH1, DPYSL3, ADCY5, RCAN2, ZMYND10, CFAP161, ENKUR, SPEM1, DRC4, EPHA7, GRTP1, PAX2, QPCT, ARHGDIG, ADAMTS19, REPS2, TRAPPC2, TUBB4B, HECW1, C1QBP, PENK, ZNF385B, LRRC23, LRRC51, FDFT1, RAD51D, SDR16C5, MCC, UBTF, TGM2, CENATAC, TSGA10, PRR7, HMG20A, TOX, BARD1, ARL4D, NRIP2, ITGBL1, CCNF, DNAH11, TPPP3, DACT2, CCDC146, EXOSC8, ANKRD10, COLQ, TDRKH, DRC9, SLC41A3, SPC24, TMEM212, DNAH3, SPSB3, CCDC40, RNASEH2A, CNTNAP4, TM7SF2, FOXA2, DNAH7, LYRM1, PALS1, EFHC1, SULT2B1, MAGOHB, PRR15L, TBXA2R, NTN3, SCRN1, USP11, NTF4, ZNF423, LHB, RALGPS1, PMCH, SPA17, KCNIP4, SLC6A1, DRC8, PRDM6, GSTA4, NUDT5, PHKA1, SNTN, PLK1, TRMT112, SLC20A2, LLGL2, TBC1D30, GCAT, DNAI2, CRY1, KCNMB2, DNAAF1, TCF21, LRRC1, CDO1, DAW1, FAM81B, COPZ2, CCDC39, FGFR3, ACSM3, NR0B1, FOXJ1, IFT70A, ANP32E, ROPN1L, SCN2B, GSTM3, SVOP, HDAC4, FZD5, DRC2, TEKT2, DNAAF11, ATP2A3, PHGDH, ROPN1, CHAC2, HMGN5, GNAO1, SREBF2, DNMBP, SLC1A1, ARMC3, PSAT1, HOXB4, IAH1, MTRR, GPT2, CCDC181, FKBP4, OSR1, ADD3, NKPD1, ADCY8, KCP, DLX5, CHN1, ESRP1, ADAT2, SPATA18, MAPK15, HOXB7, CENPM, OSR2, STARD7, GGT1, MVD, SPAG1, HDAC10, DMGDH, CBX8, CHDH, CCDC180, DNAI3, TLN2, LRAT, DNAAF19, CIBAR2, MCOLN2, CYP39A1, MSX1, STK33, TUBG2, RSPH9, HSD17B10, JAK3, CASKIN2, ZDHHC13, CFAP184, SLC27A3, ISOC1, RNF180, RANGRF, SGF29, CHRNB1, DPH5, RASSF7, SCG5, PACRGL, SCN2A, CETN2, ESPNL, HIF3A, TMEM231, DRC11, IHH, SLC25A12, TTC21A, STARD10, DLX6, LRRC38, LPAR4, AGT, MORN2, CCNB1, CFAP57, SPAG6, MTHFD2L, DYNC1I1, EDN3, LRR1, AKAP14, RXRG, CREB3L4, SFTA2, RAC3, MESP2, DNAI7, SORBS2, EPHX2, AGRN, SLC16A11, CCDC78, SLC35F3, DCDC2B, TTLL9, ENO4, NME5, ANP32A, PACRG, SLC19A2, IQUB, SPACA6, RGS22, COL9A3, ROR2, SPDEF, RPA3, APOBEC4, PCBD1, ECH1, DYNLRB2, SLC6A20, CADM3, JAKMIP2, ANAPC13, CFAP263, FZD2, BCHE, DHCR7, DVL2, RNFT2, DCUN1D2, RIBC2, PTCH2, OGN, KCNH3, KIF6, IFT46, FAM169A, KRT24, FBXO15, PTCH1, TNRC6C, RUVBL2, TEKT1, CELSR2, LTBP4, CBX6, SLC5A9, CFAP61, PCCB, PPP1R13L, PGM5, PEF1, MORN5, CACNA1D, IGF2, TECR, MFSD6L, RAB36, IDI1, IFT140, TFPI2, ODAD4, KCNMA1, TRPC6, DRC1, DNAI1, BMAL1, SYBU

Column: 41598_2021_97319_MOESM16_ESM.xlsx-brown_Rb_module-Unnamed_4
Caption: The summary of the integrated regulatory networks is presented in Table 3 (Supplementary File **S16**)  Supplementary File S16
Genes (325): ADCY5, ROPN1, TM7SF2, FOXA2, RPA3, CAPSL, BCL9L, TNK1, SPAG17, PCCB, ZNF385B, LRRC1, COX11, CETN2, KCNMA1, PPP1R1B, PRR3, ENKUR, NXNL2, CFAP263, DCAKD, RIBC1, MSX1, IFT46, TMEM231, SAXO4, DNAI4, ELAPOR1, DNAAF1, ACOT2, HSD11B2, B3GNT3, RNASEH2A, DNAH11, FDFT1, IQUB, TRPC6, PRR15L, RAPGEF3, PACRGL, LHB, RUNX1T1, PALS1, DRC1, HOXA7, PIH1D2, FBXO17, SPA17, TTLL10, GNG3, GSTA4, DNAAF6, SPAG6, TMED6, SLC7A4, CYP39A1, CFAP61, GGACT, STYK1, PACRG, DVL2, NPM3, ANP32A, EFHC1, ABHD1, RNASEH2C, RAD51D, CCDC40, MB, IFT70A, CCDC39, SCN2B, HSD17B10, CERS4, TMC4, SLC35A3, CHDH, SPAG1, SLC67A2, DNAI3, BMAL1, LRRC23, EPHA3, NME5, ODAD4, DNAH5, ECT2L, FNTB, STOX1, C1QBP, TPPP3, AGFG2, DYNC1I1, TMTC2, CELF6, JAG2, FKBP4, FANK1, CHRDL1, DNAI1, NXN, DYNLRB2, FZD5, KCNJ8, ID1, DNAH7, SLC6A1, SOX17, TADA1, ECH1, FBXO15, AGT, ETNK2, ZFP2, DRC9, MORN5, TUBG2, PRR7, ROPN1L, IHH, ABLIM2, CSPG5, DHCR7, CCNB1, MVD, NRM, GINS3, DNMBP, CBS, TP73, HDAC4, CCDC78, DCUN1D2, ATP2A1, LNX2, CENATAC, SRPX, SLC5A9, MSMO1, PENK, EPHX2, ERICH2, PHKA1, COPZ2, ARMC3, CHRNB1, MDH1B, CNTNAP1, DZANK1, POLR1C, AKAP14, NUDT16, TSGA10, DNAAF11, LSS, ARL2, PBX3, CALR3, WDR17, RGS22, CAMSAP3, GPT2, EFHB, ENO4, CFAP57, MBOAT2, SERTAD2, SLC35F3, DLX5, PMCH, SPC24, RUVBL2, RIBC2, OSR1, PRDM16, LPAR4, RAB36, IFT43, NDN, LRRC38, DRC4, LRRC46, PSAT1, MNS1, UBXN11, CPN1, CREB3L4, NIPSNAP3A, IGF2, ADAMTS19, NAA38, ARMC9, LRRC51, CHODL, RSPH1, TBC1D30, MPPED2, ELMO3, FAM216B, DNAJB13, TACC1, HMG20A, SEC14L4, ZFAND4, HOXC6, RNF183, NALF1, KCNMB2, DNAH9, DMGDH, VWA3A, ESR2, SDR16C5, TRMT112, AGRN, DRC8, RAC3, PCBD1, OSCP1, TEKT1, MTRR, OVOL1, FGFR3, TECR, DNPH1, KRT10, CCDC146, SPEM1, DNAI2, CMTM8, ZMYND10, FHAD1, SREBF2, ATP1B2, ODAD2, CDO1, ACSM3, ARHGEF15, TDRKH, DNAAF19, CASKIN2, HOXB7, CLXN, MARVELD1, CCNF, GCSH, CELSR2, TGM2, ADCY8, FOXJ1, HDAC10, STRBP, IDI1, ADAMTS12, SLC22A3, RARG, CATIP, FAM81B, PHGDH, GCAT, STARD10, TOX, SRPK3, SLC6A20, RSPH9, SPSB3, TPST1, GRTP1, B9D2, CBX8, ITPR2, CACNA1D, ANAPC13, IFT140, GSTM3, PTGR2, EXTL1, ADAT2, CLDN1, SPATA18, TLN2, CORO2B, SNTN, RNF43, CHN1, LRR1, XPO1, CFAP184, TMEM163, AIG1, POP5, GTPBP1, IVD, PTCH1, CFAP251, MSH6, TEKT2, ROR2, PFKFB2, PLK1, TBXA2R, TUBB4B, RSPH10B, STAT5B, RCOR2, DAW1, CACNA1G, ZDHHC1, GLI1, BCHE, DRC11, CFAP43, ADIRF, CENPM, TTLL9, SYTL1, MCC, INSRR, SOWAHA, DRC2, GSTT4, SVOP, RANGRF, GNAO1, CCDC181

Column: 41598_2021_97319_MOESM16_ESM.xlsx-brown_Rb_module-Unnamed_8
Caption: The summary of the integrated regulatory networks is presented in Table 3 (Supplementary File **S16**)  Supplementary File S16
Genes (623): HECW1, INKA1, CDIN1, ANKRD10, BARD1, SPA17, SPEM1, CASTOR1, SPAG17, FHAD1, SMIM5, LRRC1, PDXP, TMEM35A, FARP2, HOXC6, SLC20A2, CFAP61, CPN1, TMEM212, TMEM39B, GUCY1B1, SCG5, STARD7, ADAMTS19, ATP2A1, ADAMTS12, HOATZ, KIAA2012, EPHA3, ERICH2, CRY1, PRDM6, DIPK1B, CFAP65, GSTA4, CMTM8, TBXA2R, KANK2, IQCC, ANKRD65, CFAP210, CBS, SLC35A3, CFAP43, TGM2, LRRC38, DNAI4, NFATC4, IFT43, PCBD1, CFAP144, DNAH7, SEMA3C, CLDN1, KCP, FBXO17, EFHB, ANKRD54, CFAP69, DRC7, SYT5, TPST1, PAX2, FANK1, CSPG5, PROB1, SAXO2, DZANK1, PGM5, TPSB2, MORN2, ADCY8, FZD2, SPATA6L, PKP2, HSD11B2, ADGRB2, ROBO1, HDAC10, DNAI7, ADCY5, CFAP263, ZNF383, PPM1K, ABLIM2, PTCH2, BCHE, SPATA18, CCDC146, EPHA7, AGRN, ZHX1, TLN2, TRPC6, REPS2, LRRC42, RCAN2, NME5, LRATD1, SRPK3, ATP2A3, CAPSL, ENO4, SLC27A3, SPDYC, ZNF782, MARVELD1, RASSF7, CFAP45, COX11, MYORG, SLC6A20, CENPV, STRBP, CENATAC, SLC1A1, RAPGEF3, CFAP206, QPCT, KRT10, DPF1, MTRR, SEC14L4, USP11, ERP29, STMND1, RANGRF, CCDC181, GCSH, GASK1B, DMGDH, NIPAL2, LRRC51, IAH1, RGS22, ANAPC13, UBTF, PRR15L, SLC5A9, ODAD4, FDFT1, SLC35F3, ZSCAN31, MFSD6L, SYTL1, GALNT16, FAM81B, TRIM2, GINS3, GRIK1, SNU13, GSTT4, DYNC1I1, CHDH, CCDC160, ZCCHC3, IGF2, VWA3A, FAM216B, PTGR2, CERS4, DNAI3, DCUN1D2, TMTC2, TUBG2, CBX6, PACRGL, DNAAF11, STYK1, PTMS, UBIAD1, STAT5B, ELMO3, CFAP251, HSD17B10, CDHR3, HMG20A, EPHX2, GPT2, PI15, LNX2, FPGT, HOXB7, GGACT, ZC2HC1C, CALR3, PRRG1, DNMBP, AGFG2, PPP1R13L, PTCH1, TBC1D30, GLI1, RTP3, SCRN1, B3GNT3, TP73, ARL4D, RAB36, ECH1, SLC2A4RG, NDN, IDI1, DNAAF6, IGSF11, CHAC2, CFAP70, CUEDC1, CYP39A1, DNAH5, RNF43, DIPK1C, NECAB3, ISOC2, SEMA5B, ANP32A, THEM6, ECT2L, TEKT2, CALM3, CORO2B, SOWAHA, UBXN11, JAG2, EXTL1, TNMD, PLAC9, ACOT2, ZNF41, YDJC, SPEF1, CFAP100, CAMSAP3, TM7SF2, GSTM3, IVD, BLOC1S6, PANK1, RNF180, RTN4RL1, MB, FZD5, TUBG1, CCDC61, FBXO15, ACSM3, UBXN10, ESR2, CAPS, SORBS2, DRC3, ROR2, PRDM16, MDH1B, CFAP57, CIMAP1B, CENPM, BRME1, CHN1, SLC22A3, SVOP, ITPR2, SPSB3, SLC6A1, HOXB8, GPRC5B, SPATS1, TACC1, GSTT2, SCN2B, DNAH11, PEF1, RAB11FIP4, COPZ2, SAMD15, CHRDL1, LZTFL1, CFAP184, GNG3, RIBC1, ZFAND4, CKB, NTN3, LLGL2, DLX6, TDRKH, LRR1, IQUB, THBS3, CCDC89, DIPK2A, SLC7A4, TTC21A, TMEM177, ERN2, ATP5MC1, DVL2, HMGN1, RXRG, STARD10, GNAO1, TKFC, RARG, MSX1, HOXB4, LRRC4C, ENKUR, SPDEF, CLXN, DNPH1, WDR17, CDO1, KCNIP4, CCDC157, ZDHHC1, SFTA2, EXOSC8, FAM117A, DRC2, RNF183, ARMC9, PRR3, DHCR7, TRMT112, OSCP1, DACT2, ETNK2, BARX2, NXNL2, ITGBL1, RAC3, ARL2, DNAH6, MCOLN2, PHKA1, IFT140, KCNMA1, CCDC180, HDAC4, FAM169A, IGFBP6, GCAT, STK33, GTPBP1, RPA3, CHRNB1, KCNH3, PCCB, TOX, LRRC23, PHGDH, FOXA2, RSPH10B, DRC9, SLC16A11, DYNLRB2, RSPH9, LYRM1, TADA1, GGT1, CFAP119, STOX1, DNAI1, RIBC2, CFAP77, TFPI2, DRC11, IFT46, MAPK15, NXN, HMGN5, NALF1, PIH1D2, TTLL9, SLC19A2, ZMYND12, AIG1, DYDC2, MTHFD2L, TGFBR3, CCNF, DRC12, LRAT, MNS1, ELAPOR1, NPM3, NAA38, CENPS, TCF21, AIFM3, COL9A3, CFAP161, DNAH9, MORN5, ROPN1L, ZNF385B, MPPED2, SERPINB6, AFAP1L1, JAZF1, ARHGEF15, ESRP1, KRT24, ISOC1, NME9, BEX5, ALS2, MSMO1, ZDHHC13, KDF1, CIBAR2, ATP13A5, CFAP52, TMEM102, NUDT16, NUDT5, MTMR11, EFCAB10, SCN2A, SRPX, ESPNL, PFKFB2, DRC8, RNASEH2C, APOBEC4, CADM3, FBXO36, FAM234A, TRAPPC2, SPAG6, GSTM1, RUVBL2, ZFP82, ATP1B2, EFHC1, ILKAP, CASKIN2, CATIP, PALS1, PMCH, TMEM163, LRRC36, LTBP4, TSNAXIP1, TNK1, ABHD1, OVOL1, TMED6, TMC4, SGF29, GAS2L2, JAKMIP2, FNTB, ENOX1, LSS, BEX3, TMEM151B, SPACA9, ITPRID2, KIAA1217, PRSS16, NIPSNAP3A, LRRC10B, DOLPP1, INSRR, CFAP74, RNASEH2A, SDR16C5, PSAT1, HBQ1, RTL6, NRIP2, NKPD1, MVD, GRTP1, ID1, TNFAIP8, HIF3A, FOXJ1, ODAD2, JAK3, POFUT3, ADD3, RCOR2, LPAR4, DRC1, DNAAF19, IHH, MCC, SLC60A1, NSG1, FGFR3, LRRC46, CFAP126, KCNMB2, CCDC13, SH2D7, AK7, ARMC3, SLC67A2, ZNF423, ZNF555, TECR, ABCD3, OSR1, DNAI2, FGF10, MPZ, CFAP73, SNTN, RSPH1, ADGRD1, DPYSL3, DRC4, MESP2, CELF6, NXPE3, PACRG, LRRC74B, ARMH1, TPPP3, BCL9L, BSPRY, ADIRF, PRSS35, EDN3, ZFP2, SERTAD2, PRR7, TMEM231, DCDC2B, CBX8, VWA7, DNAAF1, FKBP4, SULT2B1, CCDC78, DAW1, FOXRED2, ZMYND10, PBX3, RUNX1T1, KCNJ8, POP5, MBOAT2, CCDC40, SPC24, DLX5, COLQ, DCDC1, NR0B1, CREB3L4, CACNA1G, SLC41A3, CNTNAP1, LARGE2, XPO1, ANP32E, AGT, MSH6, CDC42EP4, HOXA7, ANKRD66, AKAP14, CNTNAP4, DCAKD, CCNB1, DNAH3, CCDC188, NPTXR, SREBF2, TTLL10, SAXO4, IFT70A, PLK1, CFAP157, SYBU, TMOD2, B9D2, PPP1R1B, PLPPR5, ARHGDIG, SLC25A12, NEK11, LHB, KIF6, TNRC6C, TEKT1, CELSR2, EID1, WWP2, CETN2, CHODL, PRXL2B, DNAJB13, RAD51D, POLR1C, RALGPS1, TUBB4B, GLI3, CACNA1D, SPAG1, CCDC39, OSR2, ROPN1, C1QBP, MAGOHB, DPH5, LRRC27, TSGA10, ARMC6, SPACA6, TRPM3, SOX17, PENK, OGN, NRM, NTF4, ADAT2, BMAL1, RP1, RNFT2

Column: 41598_2021_97319_MOESM16_ESM.xlsx-brown_Rb_module-Unnamed_14
Caption: The summary of the integrated regulatory networks is presented in Table 3 (Supplementary File **S16**)  Supplementary File S16
Genes (17): PACRG, ODAD2, ZMYND10, DNAAF19, DNAH5, DNAH11, DRC4, DNAI1, DNAAF11, DNAI2, RSPH9, EFHC1, CCDC39, DRC2, CCDC40, SULT2B1, DRC1
